Paper: PMC2790032
Source: Rummagene, which extracts columns of genes from supplementary tables. Genes are given as human symbols even where the study used another organism, and not in the table's order.

Column: v1.xml-Table_5-Gene_name
Genes (16): CHRNA1, CHRNA10, CHRNA2, CHRNA3, CHRNA4, CHRNA5, CHRNA6, CHRNA7, CHRNA9, CHRNB1, CHRNB2, CHRNB3, CHRNB4, CHRND, CHRNE, CHRNG
